Gene lists read by software from the paper's tables and supplementary files (Rummagene). Names were converted to human gene symbols, whatever the organism studied; row order is not kept.

Genes (10): CUL2, DLK1, DLL4, FLT1, GCH1, KLF4, KLF5, MECOM, SOCS5, TSC1
Column: main.nxml--Mechanism
Caption: studies have indicated that miRNAs are expressed in the vascular system. As shown in **Table 1**  Role of miRNAs in vascular pathophysiologyKLF5mTORp27 (Kip1)/p57 (Kip2)Chi3l1TSC1EVI1JunB/Myl9Sp-1KLF4PDGFRβFLT1DLL4GCH1SOCS5DLK1CUL2NF-κB

Paper: PMC7896131
